Paper: PMC8944004
Source: Rummagene, which extracts columns of genes from supplementary tables. Genes are given as human symbols even where the study used another organism, and not in the table's order.

Column: 12885_2022_Article_9376.nxml--Direct_DNA_Repair
Caption: in those genes in BLCA tissues from the TCGA cohort are listed in Table **1**  Results from data mining using GDC Data Portal, COSMIC, and cBioPortal are summarized here. The percentages of mutations in Direct DNA Repair genes and genes involved in Indirect DNA Stability as well as death rates in the TCGA BLCA tissue cohort are reportedATMERCC2BRCA2ATRPRKDCPOLEFANCD2FANCASLX4FANCMBRIP1BRCA1OGG1NBNRAD54BDCLRE1CXPCNEIL2Indirect DNA StabilityTP53POLQCDK12REV3LTP53BP1CENPEMDC1KNTC1BUB1RNF168BAP1RECQL4POLNCLK2WRNRRM2BTDP2RAD18RAD1POLB
Genes (38): ATM ATR BAP1 BRCA1 BRCA2 BRIP1 BUB1 CDK12 CENPE CLK2 DCLRE1C ERCC2 FANCA FANCD2 FANCM KNTC1 MDC1 NBN NEIL2 OGG1 POLB POLE POLN POLQ PRKDC RAD1 RAD18 RAD54B RECQL4 REV3L RNF168 RRM2B SLX4 TDP2 TP53 TP53BP1 WRN XPC
